Gene lists read by software from the paper's tables and supplementary files (Rummagene). Names were converted to human gene symbols, whatever the organism studied; row order is not kept.

Genes (5): LEPR, PDGFRA, SOX4, TAGLN, UTS2R
Column: JSP2-8-e70130.nxml-TABLE_3-Marker

Paper: PMC12530025
